Paper: PMC11780949
Source: Rummagene, which extracts columns of genes from supplementary tables. Genes are given as human symbols even where the study used another organism, and not in the table's order.

Column: main.nxml-Table_1-Transcription_factor
Genes (14): CEBPB, FOS, FOSB, FOSL2, FOXA1, FOXA2, JUNB, JUND, RELB, SOX2, SP1, STAT3, TEAD1, YY1

Column: mmc2.xlsx-Table_S6-Unnamed_1
Genes (12): CEBPB, FOXA1, FOXA2, JUNB, JUND, NFIA, REL, RELB, SOX2, SP1, STAT3, YY1
